Paper: PMC4771175 (part 7 of 21)
Source: Rummagene, which extracts columns of genes from supplementary tables. Genes are given as human symbols even where the study used another organism, and not in the table's order.

Column: pcbi.1004765.s016.xlsx-A_Reactome_gene_lists-RAE1
Genes (385): ABCG5, ACADM, ACOT6, ADCYAP1, ADD1, ADRB2, AGMO, AKT1, ALG5, AP2S1, APH1A, APOA1, ARHGAP32, ARHGAP8, ARPC1B, ASB10, ATP2A1, ATP2A3, ATP8B3, ATR, AVPR1A, B4GALT5, BAD, BCAT2, BDKRB1, BDP1, BLOC1S4, BTC, BTRC, C5AR2, CACNA2D3, CACNB2, CAMK2D, CAMK2G, CAMK4, CCKBR, CCL25, CCL28, CCND3, CD36, CD44, CDC27, CDH1, CDKN1A, CDKN2D, CENPE, CENPH, CENPO, CENPQ, CEP164, CEP72, CHEK1, CHMP2A, CHMP2B, CHMP5, CHRNA6, CHST5, CHUK, CLDN15, CLDN20, CLDN3, CLSPN, CNDP2, CNKSR1, COL5A1, COL5A2, COL6A1, COL9A2, CPAP, CS, CSF2RA, CSNK2A1, CSNK2A2, CTNNA1, CUX1, CXCL12, CYP2A6, CYP3A7, DAD1, DAPK2, DBNL, DCTN1, DCTN2, DCTN4, DEFB132, DGKI, DIAPH2, DLG4, DUSP2, DUSP6, DUSP7, DUSP9, DYNLL1, EED, EGF, EGFR, EIF4EBP1, ELOVL3, EPHA1, ERCC6L, ESR1, ETFB, EXOSC7, FBXO5, FCGR3A, FGF19, FGF23, FGF3, FGF7, FKBP1B, FOS, FRAT1, FTL, FYN, GATA4, GATA6, GBA3, GCNT4, GGT5, GHRHR, GLI3, GLRX, GNA15, GNAS, GNB5, GNG10, GNG12, GNG2, GNG4, GNG5, GPAM, GPD1, GRB2, GRHL1, GRK4, GSTM1, GTF2B, GTF2H4, GTF2H5, GXYLT2, H2AC20, H2AC4, H2AC7, H2BC12, H2BC12L, H2BC13, H2BC14, H2BC17, H2BC21, H2BC26, H2BC5, H3-4, H4C1, HDAC1, HEYL, HLA-B, HNRNPK, HNRNPM, HRAS, HS6ST1, HSD17B12, HSP90AA1, HSP90AB1, HSPA12B, IFNG, IFT70A, IGF2, INO80E, IRAK4, IRF1, IRS2, ITGA2B, ITGA3, ITGA6, ITSN1, JAK3, JAML, KCNC2, KCNJ4, KCNMB1, KCNQ3, KDM4B, LAMTOR5, LDLRAP1, LEF1, LMNB1, LRP4, LSM3, LY96, MALT1, MAMLD1, MAN2A1, MAP2K7, MAP3K7, MAP3K8, MAPK1, MAPK10, MAPK14, MAPK8, MCM6, MED19, MEF2A, MFAP4, MKKS, MLH1, MMADHC, MMP8, MNAT1, MOV10, MRPL39, MRPL4, MRPL40, MT-CO2, MYH14, MYLK, NBN, NCOR1, NDUFA11, NEDD4L, NEU2, NGEF, NPM1, NUP160, NUP214, NUP43, NUP62, NUP88, NUP93, NUP98, OPLAH, OR10Q1, ORAI1, ORC3, ORC5, PAK3, PBRM1, PDE1B, PFKFB3, PGR, PHF1, PIK3CA, PIK3R1, PIK3R2, PIK3R5, PLCG1, PLCG2, PLK1, POLD1, POLD3, POLM, POLR2F, POLR2G, POLR2H, POLR2L, POLR3C, POP7, PRKAA2, PRKACA, PRKACB, PRKACG, PRKAR1A, PRKCA, PSMA1, PSMA6, PSMA7, PSMB1, PSMB10, PSMB11, PSMB3, PSMB5, PSMB6, PSMB7, PSMB8, PSMC1, PSMC2, PSMC3, PSMC5, PSMC6, PSMD1, PSMD10, PSMD11, PSMD12, PSMD13, PSMD14, PSMD2, PSMD3, PSMD4, PSMD5, PUM1, PYCARD, RAB10, RAC1, RAD51C, RAN, RANBP2, RBL1, RBP4, RDH14, REC8, ROCK1, RPA2, RPL13, RPL19, RPL21, RPL27A, RPL29, RPL30, RPL34, RPL35, RPL36A, RPL37, RPS2, RPS20, RPS27A, RPS6KA2, RXRA, SAR1B, SDC4, SDHA, SEC13, SEC31A, SEC61A2, SEH1L, SERPING1, SFTPA1, SLC22A17, SLC22A7, SLC25A21, SLC26A3, SLC2A1, SLC38A2, SLC6A18, SLCO3A1, SMAD4, SMARCA4, SMPD4, SNAPC4, SNRPB, SQLE, SRSF6, SSBP1, SSRP1, ST3GAL5, ST8SIA2, STARD6, STAT5B, STRADA, STRADB, SUPT16H, SUV39H2, TAAR1, TAB3, TAF2, TARS2, TAS2R50, TBCC, TFDP1, THSD1, TIMM17B, TJP1, TLE4, TLN1, TLR2, TNFAIP3, TOP3A, TOPBP1, TPR, TRAF2, TRIM33, TRPC6, TUBA1C, TYW3, UBA52, UBA7, UBB, UBC, UBE2T, USP43, VKORC1, VWF, WAS, WIPF3, XPO1, YWHAH, ZMYM2

Column: pcbi.1004765.s016.xlsx-A_Reactome_gene_lists-RANBP2
Genes (375): ABCG8, ACADS, ACOT7, ADCYAP1R1, ADGRF5, ADRB3, AGPAT1, AKT2, ALG6, ANAPC1, APBB1IP, APH1B, ARHGAP33, ARHGAP9, ARPC2, ASB11, ATP2A2, ATP2B1, ATP8B4, AVPR1B, B4GALT6, BAG1, BCKDHA, BDKRB2, BLOC1S6, BRAF, BRF1, BUB1, CAB39, CACNB1, CACNB3, CAMK2G, CAMK4, CASP9, CCK, CCL23, CCL27, CCL5, CCNE1, CDC16, CDC34, CDKN1B, CEACAM1, CEBPB, CEMIP, CENPF, CENPI, CENPP, CENPT, CEP131, CEP192, CEP43, CEP76, CFTR, CHEK2, CHMP2B, CHMP3, CHMP6, CHRNA7, CHST6, CLDN16, CLDN22, CLDN4, CNKSR1, CNKSR2, COL5A2, COL5A3, COL6A2, COL9A3, COMT, COPS2, CSF2RB, CSNK2A2, CSNK2B, CTNNB1, CXCL13, CYC1, CYP2A7, CYP46A1, DAPK3, DCC, DCTN2, DCTN3, DCTN5, DDOST, DERL2, DGKK, DIAPH3, DNAJB1, DUSP4, DUSP7, DUSP8, EGF, EGFR, EHMT1, EIF4G1, ELOVL4, EPHA10, ERBB2, ESR2, ETFDH, EXOSC8, FGF2, FGF3, FGF4, FGF8, FRAT2, GAK, GCG, GIP, GLA, GMPR, GNAI1, GNAS, GNB1, GNG10, GNG12, GNG13, GNG3, GNG5, GNG7, GPAT2, GPD1L, GPX1, GRK7, GSTM2, GTF2E1, GTF2H5, H2AC14, H2AC18, H2AC6, H2BC13, H2BC14, H2BC15, H2BC21, H2BC5, H2BC9, H3-3A, H3-4, H3C15, H4C1, HBEGF, HDAC1, HDAC10, HDAC3, HDAC8, HERC2, HEXA, HIF1A, HLA-C, HMGB1, HMGN1, HNRNPL, HNRNPR, HS6ST2, HSD17B3, HSPA13, HSPA8, HUS1, IFNGR1, IGH, INPP5D, IRF2, IRF3, ITGA2B, ITGA4, ITGA5, ITGB4, KALRN, KCNC3, KCNJ5, KCNMB2, KCNQ4, KL, KPNA2, LIG1, LIPC, LSM4, LUM, LYN, MAN2A2, MAP1LC3A, MAP2K1, MAP3K14, MAP3K7, MAP3K8, MAPK10, MAPK11, MAPK3, MAPK8, MAPK9, MAPKAP1, MAPRE1, MAPT, MCM7, MCOLN1, MED20, MEF2C, MFAP5, MIB1, MLH3, MMP9, MOCOS, MRPL4, MRPL40, MRPL41, MT-CO3, MYH9, MYL11, NCBP1, NDUFA12, NELFA, NEU3, NGF, NOTCH1, NPAS2, NPHP3, NUP107, NUP188, NUP35, NUP50, NUP58, NUP85, NUP93, NUP98, OR10R2, ORC4, ORC6, PDE1C, PDPK1, PFKFB4, PHF19, PIAS4, PIK3AP1, PIK3R1, PIK3R2, PIK3R6, PIP5K1C, PLCH1, POLD2, POLD4, POLR2G, POLR2H, POLR2I, POLR3D, POM121, PPARA, PRKAB1, PRKACA, PRKACB, PRKACG, PRKAR1A, PRKAR1B, PRKCB, PRKCQ, PRKDC, PSMA2, PSMA7, PSMA8, PSMB10, PSMB11, PSMB2, PSMB4, PSMB6, PSMB7, PSMB8, PSMB9, PSMC2, PSMC3, PSMC4, PSMC6, PSMD1, PSMD10, PSMD11, PSMD12, PSMD13, PSMD14, PSMD2, PSMD3, PSMD4, PSMD5, PSMD6, RAB11A, RAB5C, RAD51D, RAE1, RASGRF2, RB1, RBBP4, RBM8A, RDH11, RDH16, RHOA, RIPK2, ROCK2, RPA3, RPL13A, RPL21, RPL22, RPL28, RPL3, RPL31, RPL35, RPL35A, RPL37, RPL37A, RPS20, RPS21, RPS28, RPS6KA3, RXRA, SCFD1, SDHB, SEC16A, SEC61A1, SEC61B, SEH1L, SERPINE1, SFTPA2, SKP1, SLC11A1, SLC22A8, SLC26A4, SLC2A2, SLC40A1, SLC5A7, SLC6A19, SLCO4A1, SMARCB1, SMC1A, SNAPC5, SNRPD1, SOX2, SREBF1, SRRM1, SRSF7, ST3GAL6, ST8SIA4, STRADB, STS, SUPT16H, SUPT4H1, SUZ12, TAAR2, TAB2, TAF3, TAS2R60, TAT, TBCD, TBL1X, TFDP2, TFPI, TGFB1, THSD4, TIMM21, TJP2, TNFRSF10A, TNIP2, TOPBP1, TRPC7, TSC1, TUBA3C, TYW5, UBA52, UBB, UBC, USP1, VARS1, VCP, VWF, WDR83, WRN, XPC, YWHAQ, ZAP70

Column: pcbi.1004765.s016.xlsx-A_Reactome_gene_lists-SEH1L
Genes (369): ACADSB, ADCY1, ADGRE1, ADORA2A, AGPAT2, AKT3, ALG8, ANAPC10, APH1A, ARAF, ARHGAP35, ARHGDIA, ARPC3, ASB12, ATP2A3, ATP2B2, ATP9A, AVPR2, BAG2, BCKDHB, BRAP, BRF2, BRS3, BUB1B, C1GALT1, C2CD5, CAB39L, CACNB2, CACNB4, CAMK4, CASP9, CBL, CCKAR, CCL28, CCNE2, CCR1, CD19, CDC20, CEACAM6, CENPH, CENPK, CENPQ, CENPU, CEP135, CEP250, CEP78, CHMP3, CHMP4A, CHMP7, CHP1, CHRM1, CHRNA9, CHST7, CHUK, CLDN17, CLDN23, CLDN5, CLSPN, CNKSR2, COL5A3, COL6A1, COL6A3, COPS3, CREB1, CRK, CSK, CSNK2B, CTNND1, CTRB1, CUL1, CXCL16, CXCL8, CYCS, CYP11A1, CYP2B6, CYP4A11, DBNL, DCTN3, DCTN6, DEFB134, DERL2, DFFA, DGKQ, DKK1, DSN1, DUSP1, DUSP5, DUSP8, DUSP9, DYNC1H1, EGFR, EHMT2, EIF2S1, EIF4H, ELOVL5, EPHA2, ERBB2, ERBB3, ESRRA, EXOSC9, FGF20, FGF4, FGF5, FGF9, FZD1, GBF1, GCNT7, GH1, GIPR, GLB1, GMPR2, GNAI2, GNB2, GNG11, GNG2, GNG4, GNG7, GNG8, GPC5, GPCPD1, GPX2, GRK2, GSTM3, GTF2E2, GUCA1A, H2AC20, H2AC7, H2BC1, H2BC11, H2BC14, H2BC15, H2BC17, H2BC18, H2BC21, H2BC26, H2BC9, H3C15, HADHA, HAUS2, HBB, HDAC11, HELZ2, HEXB, HLA-DPA1, HMGA1, HNRNPM, HNRNPU, HS6ST3, HSP90B1, HSPA14, HSPA9, IFNGR2, INCENP, INO80, IRF3, IRF7, IRS1, ITCH, ITGA3, ITGA5, ITGA9, ITGB3, KAT5, KCNC4, KCNJ6, KCNMB3, KCNQ5, KLB, LAMA3, LIG3, LIN37, LINGO1, LIPE, LRPPRC, LSM5, MANEA, MAP1LC3B, MAP2K3, MAP3K7, MAP3K8, MAPK1, MAPK11, MAPK14, MAPK7, MAPK8, MAPKAPK2, MATN1, MCM8, MCOLN2, MDC1, MED21, MIB2, MLST8, MMP2, MND1, MOCS1, MRPL40, MRPL41, MRPL42, MTOR, MYL12B, NCBP2, NCK1, NDE1, NDUFA13, NEB, NELFB, NEU4, NFKB1, NGFR, NOTCH2, NR1D1, NUP133, NUP205, NUP37, NUP42, NUP54, NUP58, NUP88, NUP98, OCLN, OLAH, OR10S1, ORC5, PCNA, PDE6D, PFKL, PHYKPL, PIK3CA, PIK3CD, PIK3R3, PIKFYVE, PLCG1, PLCH2, PLXNA1, POLD3, POLE, POLR2A, POLR2H, POLR2I, POLR2J, POLR3E, PPARD, PRKAB2, PRKACB, PRKACG, PRKAR1A, PRKAR1B, PRKAR2A, PRKCD, PSMA1, PSMA3, PSMA8, PSMB1, PSMB11, PSMB2, PSMB3, PSMB5, PSMB7, PSMB8, PSMB9, PSMC1, PSMC3, PSMC4, PSMC5, PSMD1, PSMD10, PSMD11, PSMD12, PSMD13, PSMD14, PSMD2, PSMD3, PSMD4, PSMD5, PSMD6, PSMD7, RAB13, RAD50, RAD9A, RAE1, RAN, RBBP4, RBBP7, RDH5, RNF111, RNPS1, RPL14, RPL22, RPL23, RPL29, RPL30, RPL32, RPL35A, RPL36, RPL37A, RPL38, RPS21, RPS23, RPS29, RPS6KA6, SAR1B, SDC1, SDC2, SDHC, SEC13, SEC16B, SEC61A2, SEC61G, SET, SFTPB, SH3D19, SIK1, SLC26A6, SLC2A1, SLC2A3, SLC46A1, SLC6A1, SLC6A20, SLCO4C1, SMARCC1, SMC1B, SMN1, SNRPD2, SNW1, SOS1, SREBF2, SRSF1, SRSF9, SSB, ST6GAL1, STAT3, SUGT1, SUMF1, SUPT4H1, SUPT5H, TAF4, TAS2R7, TBCE, TBL1XR1, TCIRG1, TDO2, TGFB1, THBD, THBS1, THSD7A, TIMM22, TNFRSF10B, TNRC6A, TOLLIP, TOP3A, TSC1, TSC2, TUBA4A, UBB, UBC, UBE2I, UNC5A, URM1, VARS2, VIM, WDR19, WDR5, WRN, WWOX, YWHAB, YWHAZ, YY1, ZBTB32

Column: pcbi.1004765.s016.xlsx-A_Reactome_gene_lists-TPR
Genes (365): ACADVL, ACOT8, ADCY2, ADGRE2, ADORA2B, AGPAT3, AGT, ALG9, ANAPC11, ANXA1, APH1B, ARHGAP36, ARHGAP4, ARHGDIB, ARPC4, ASB13, ATP2B1, ATP2B3, ATP9B, AXIN1, BAG3, BCKDK, BEX3, BTC, BUB3, C1GALT1C1, C3, CACNB3, CACNG2, CALM1, CASP9, CCKBR, CCL3, CCNH, CCR10, CD19, CD28, CDC23, CEACAM8, CENPI, CENPL, CENPT, CEP152, CEP290, CETN2, CHMP4A, CHMP4B, CHPF, CHRM3, CHRNB2, CHST9, CKAP5, CLDN18, CLDN3, CLDN6, CNKSR1, COL6A1, COL6A2, COL6A5, COPS4, CREB1, CRIPTO, CRKL, CSF2, CTBP1, CTDP1, CTRB2, CUL2, CUL3, CXCL2, CYP11B1, CYP2C18, CYP4A22, D2HGDH, DAGLA, DBF4, DCC, DEFB135, DFFB, DGKZ, DHDDS, DKK2, DNM1, DUSP10, DUSP6, DUSP9, DVL1, DYNC1H1, DYNC1I2, DYNC2I2, E2F1, EGF, EIF2S2, EIF5, ELOVL6, ELP2, EPHA3, ERBB2, ERBB3, ERBB4, ERCC6L, ESRRB, EXTL3, FGF22, FGF5, FGF6, FGFR1, FZD2, GHRL, GLB1L, GLP1R, GMPS, GNAQ, GNB3, GNG12, GNG3, GNG5, GNG8, GNGT1, GNS, GPD1, GPR161, GPX4, GSTM4, GTF2F1, GUCA1B, H2AC14, H2BC11, H2BC12, H2BC15, H2BC17, H2BC21, H2BC26, H2BC3, H3-4, H3C1, H3C15, H4C1, HADHB, HBD, HCST, HDAC2, HLA-DPB1, HMGCR, HNRNPR, HNRNPUL1, HSP90AA1, HSPA1A, HSPG2, HSPH1, IKBKB, INO80B, IRF1, IRF4, IRF7, IRS2, ITGA4, ITGA6, ITGAM, ITGAV, ITGB3BP, JAG1, KCND1, KCNJ9, KCNMB4, KCNS1, KMT2D, KMT5A, KNG1, KPNA1, LAMB3, LAMTOR1, LIN52, LMF1, LSM6, MAG, MAP1LC3C, MAP2K4, MAPK1, MAPK10, MAPK14, MAPK3, MAPK8, MAPKAPK3, MATN3, MCFD2, MCOLN3, MCRS1, MDC1, MED22, MMP9, MNAT1, MOCS2, MOV10, MRE11, MRPL41, MRPL42, MRPL43, MT-ATP6, MTOR, MUC1, MYC, MYL6, NDUFA2, NEDD1, NELFA, NELFCD, NFATC1, NFKB1, NOD1, NOTCH3, NPL, NR3C1, NSD2, NUP153, NUP210, NUP42, NUP43, NUP58, NUP62, NUP93, OR10T2, ORC6, PAK2, PARP1, PFKM, PIK3CB, PIK3R1, PIK3R5, PIP4K2A, PKD1, PLCZ1, PLXNA2, POLA1, POLD4, POLE2, POLR2B, POLR2I, POLR2J, POLR2K, POLR3F, PPARG, PPT1, PRDX1, PRKACA, PRKACG, PRKAG1, PRKAR1A, PRKAR1B, PRKAR2A, PRKAR2B, PRKCE, PRSS2, PSMA2, PSMA4, PSMB1, PSMB10, PSMB2, PSMB3, PSMB4, PSMB6, PSMB8, PSMB9, PSMC1, PSMC2, PSMC4, PSMC5, PSMC6, PSMD10, PSMD11, PSMD12, PSMD13, PSMD14, PSMD2, PSMD3, PSMD4, PSMD5, PSMD6, PSMD7, PSMD8, PXN, RAB14, RAD9B, RANBP2, RBBP7, RIF1, RNF168, RPL15, RPL23, RPL23A, RPL3, RPL31, RPL34, RPL36, RPL36A, RPL38, RPL39, RPS23, RPS24, RPS27A, RPS3, RRAS, RRN3, RTRAF, RXRA, SC5D, SDC2, SDHD, SEC16A, SEC22A, SEC61B, SEC62, SEH1L, SFTPC, SH3GL2, SLC26A7, SLC2A10, SLC2A4, SLC6A11, SLC6A6, SMARCC2, SMARCD3, SMC3, SNRPB, SNRPD3, SOS1, SOS2, SRC, SRSF11, ST6GAL2, STEAP2, SUMF2, SUPT5H, TAAR5, TAB1, TAF4B, TAS2R8, TBL1X, TBP, TCEA1, TCP1, TFAM, TGFB2, THSD7B, TIMM23, TNC, TNFRSF1A, TNRC6B, TOPBP1, TRAF6, TSC2, TUBB1, U2AF1, UBC, UBE2B, UBE2N, UNC5B, UROC1, VWF, WARS1, WDR4, XPA, XRCC2, YAP1, YWHAB

Column: pcbi.1004765.s016.xlsx-A_Reactome_gene_lists-Unnamed_41
Genes (360): ABRAXAS1, ACAN, ACOT9, ADCY3, ADGRE3, ADRA2A, AGPAT4, AGTR1, ANAPC13, ANKRD28, APLN, ARAF, ARHGAP39, ARHGDIA, ARHGDIG, ARPC5, ASB14, ATP2B2, ATP2B4, B2M, BAG4, BHMT, C3AR1, CACNB4, CACNG3, CALM1, CALR, CAMK2A, CCL11, CCL3L1, CCP110, CCR2, CD19, CD28, CD80, CDC26, CENPK, CENPM, CENPU, CEP162, CEP41, CFP, CHMP4B, CHMP4C, CHPF2, CHRM5, CHRNB3, CHSY1, CKAP5, CLASP1, CLDN19, CLDN4, CLDN7, CMA1, CNKSR2, COL6A2, COL6A3, COL6A6, COPS5, CSF2, CSF2RA, CTBP2, CTSB, CUL3, CUL5, CUTC, CXCL3, CYBA, CYP11B2, CYP2C19, CYP4B1, DAGLB, DEFB136, DFFA, DIABLO, DKK4, DLAT, DNM2, DOLK, DUSP16, DUSP7, DVL2, DYNC1I2, DYNLL1, E2F2, EDN1, EEF2K, EGFR, EIF2S3, EIF5B, ELOC, ELOVL7, ELP3, EPHA4, ERBB3, ERBB4, EREG, ESRRG, FGF23, FGF6, FGF7, FGFR2, FKBP14, FZD4, GIP, GLP2R, GLTP, GNAS, GNB4, GNG13, GNG4, GNG7, GNGT1, GNGT2, GPD1L, GPX1, GSK3B, GSTM5, GTF2F2, GUCA1C, H2AC18, H2AC25, H2BC1, H2BC12, H2BC13, H2BC17, H2BC26, H3-4, H3C1, H3C15, H4C1, HBE1, HDAC3, HDAC8, HGS, HLA-A, HLA-DQA1, HMGCS1, HNRNPU, HPGD, HSP90AA1, HSPA1B, HSPA2, HSPA8, HYAL1, IDS, IKBKE, INO80C, IRF2, IRF5, ISG15, ITGA5, ITGA7, ITGB1, ITGB2, JAG2, KCND2, KCNS2, KIF18A, KIT, KNL1, LAMC2, LAMP2, LAMTOR2, LCLAT1, LEF1, LIG1, LIN54, LMF2, LRP8, LSM7, MAGED1, MAP2K6, MAPK1, MAPK10, MAPK11, MAPK3, MAPK7, MAPK9, MAPRE1, MATN4, MED23, MEF2A, MGAT1, MLST8, MNAT1, MOCS3, MRE11, MRPL42, MRPL43, MRPL44, MSH4, MT-ATP8, MUC12, MYC, MYL9, NALCN, NBN, NCOR1, NCSTN, NDUFA3, NEK2, NELFB, NELFE, NFATC1, NFATC2, NFKBIA, NOD2, NOTCH4, NRIP1, NSD3, NUP155, NUP214, NUP42, NUP50, NUP85, NUP98, OBSCN, OR10V1, PAK1, PCGF2, PCNA, PFKP, PGM3, PIK3CD, PIK3R6, PIP4K2B, PKD2, PKP1, PLCG1, PLD4, PLK1, PLXNA3, POLA2, POLE, POLR1A, POLR2C, POLR2J, POLR2K, POLR2L, POLR3G, PPT2, PRDX2, PRIM1, PRKACB, PRKAG2, PRKAR1A, PRKAR1B, PRKAR2A, PRKAR2B, PRKCG, PSMA3, PSMA5, PSMB10, PSMB11, PSMB3, PSMB4, PSMB5, PSMB7, PSMB9, PSMC1, PSMC2, PSMC3, PSMC5, PSMC6, PSMD1, PSMD11, PSMD12, PSMD13, PSMD14, PSMD2, PSMD3, PSMD4, PSMD5, PSMD6, PSMD7, PSMD8, PSMD9, RAB4A, RAP1A, RARA, RBBP8, RNF168, RNF8, RPL17, RPL23A, RPL24, RPL30, RPL32, RPL35, RPL36A, RPL37, RPL39, RPL3L, RPP14, RPS24, RPS25, RPS3A, RXRB, SC5D, SDC3, SEC16B, SEC22B, SEC61G, SEC63, SEH1L, SERPINE1, SFTPD, SLBP, SLC16A1, SLC26A9, SLC2A11, SLC2A5, SLC37A4, SLC6A12, SLC7A1, SMARCD1, SMC2, SNAPIN, SNRPD1, SNRPE, SORBS1, SRSF2, ST6GALNAC1, STAG1, STAT1, STEAP3, SUZ12, TAAR6, TAB2, TAF1A, TAF5, TAS2R9, TBL1X, TBL1XR1, TCEA1, TFB1M, TGFB3, TIAM1, TIMM44, TNFSF10, TNRC6C, TRAPPC4, TSC22D1, TSLIG2, TUBA1A, TUBB2A, U2AF2, UBA52, UBE2D1, UBE2L6, UBE2V2, UGCG, UNC5C, WARS2, WDR35, WRN, XIAP, YWHAB, ZNF143

Column: pcbi.1004765.s016.xlsx-A_Reactome_gene_lists-Unnamed_42
Genes (357): ACAT1, ACOX1, ADCY4, ADH1A, ADRA2C, AGPAT5, AGTR2, ANAPC2, APLNR, AREG, ARHGAP35, ARHGAP4, ARHGEF1, ARHGEF11, ARRB1, ASB15, ATP2B3, BAD, BAG5, BCAR1, BHMT2, C5, CACNG2, CACNG4, CAMK2A, CAMK2B, CARM1, CCL16, CCL4, CCNA1, CCR3, CD163, CD28, CD80, CD86, CDC14A, CDC27, CENPL, CENPN, CEP164, CEP57, CHMP4C, CHMP5, CHRNB4, CHST1, CHSY3, CKAP5, CLASP1, CLASP2, CLDN2, CLDN5, CLDN8, CNKSR1, COL10A1, COL6A3, COL6A5, COL9A1, COPS6, COXFA4, CREB1, CSF2RA, CSF2RB, CTNNB1, CTSD, CUL5, CXCL5, CXCR4, CYBB, CYP17A1, CYP2C8, CYP4F11, DEFB4A, DFFB, DGKA, DLD, DLL1, DNM1L, DNM3, DOLPP1, DUSP2, DUSP8, DVL3, DYNC2I1, DYNLL1, E2F3, EDN2, EGF, ELOB, ELOC, ELP4, EPHA5, ERBB2, ERBB4, EREG, ETF1, FASN, FBXW11, FGA, FGF3, FGF7, FGF8, FGFR3, FXYD1, FZD5, G6PD, GALNT1, GM2A, GNAI1, GNAT3, GNB1, GNB5, GNG2, GNG5, GNG8, GNGT2, GSR, GSTO1, GTF2H1, GUCY2D, H2AC18, H2AC20, H2AX, H2BC13, H2BC14, H2BC21, H2BC26, H2BC3, H2BC5, H3C1, H4C1, HADHA, HBG1, HDAC4, HHAT, HIP1R, HJURP, HLA-B, HLA-DQA2, HMGCS2, HNRNPUL1, HPGDS, HSPA1L, HUS1, HYAL3, IDUA, IGH, IGL, IKBKG, INCENP, INO80D, IPO8, IRF3, IRF6, ITCH, ITGA6, ITGA8, ITGB3, JUN, KAT2A, KCND3, KCNJ11, KCNS3, KIF2A, KITLG, LAMTOR3, LEFTY2, LEO1, LIG4, LIN9, LMNA, LOX, LPA, LPCAT1, LSM2, MAP2K7, MAPK11, MAPK14, MAPK3, MAPK7, MAPK8, MAPKAPK2, MED24, MEF2C, MGAT2, MIP, MRPL43, MRPL44, MRPL45, MSH5, MT-CO1, MTHFD1, MTMR14, MUC13, MUSK, NBN, NCOA2, NCOR2, NDE1, NEDD4L, NELFCD, NFATC3, NFRKB, NINL, NLK, NMT1, NT5C3B, NUP160, NUP35, NUP54, NUP58, NUP88, OR10W1, ORC1, PAG1, PAK2, PER1, PGAM1, PHC1, PIAS4, PIK3CG, PIP5K1A, PKMYT1, PLCG2, PLEC, PLEKHG2, PLXNA4, PMM1, POFUT1, POLD1, POLE2, POLR1B, POLR2D, POLR2K, POLR2L, POLR3GL, POM121, PPIE, PPIP5K1, PPP2CA, PRDX5, PRIM2, PRKACG, PRKAG3, PRKAR1B, PRKAR2A, PRKAR2B, PRKCA, PRKCH, PSEN2, PSMA4, PSMA6, PSMB11, PSMB2, PSMB4, PSMB5, PSMB6, PSMB8, PSMC1, PSMC2, PSMC3, PSMC4, PSMC6, PSMD1, PSMD10, PSMD12, PSMD13, PSMD14, PSMD2, PSMD3, PSMD4, PSMD5, PSMD6, PSMD7, PSMD8, PSMD9, PSME1, RAB11A, RAB8A, RAPGEF3, RARB, RFC1, RNF8, RNGTT, RPL18, RPL24, RPL26, RPL31, RPL34, RPL35A, RPL37, RPL37A, RPL3L, RPL4, RPP21, RPS25, RPS26, RPS4X, RXRG, SCAP, SCD, SDC4, SEC22A, SEC22C, SEC62, SERP1, SFN, SKI, SLC16A3, SLC25A6, SLC2A12, SLC32A1, SLC37A4, SLC6A13, SLC7A10, SMARCD2, SMC4, SNRPD2, SNRPF, SNX2, SORBS3, SRRM1, SRSF3, SSRP1, ST6GALNAC2, STAG2, STAT3, TAAR8, TAB3, TAF1B, TAF6, TBL1XR1, TCIRG1, TCN2, TFB2M, TGS1, TIAM2, TIMM50, TLE1, TP53, TPR, TRADD, TTR, TUBA1B, TUBB2B, UBB, UBE2D3, UFD1, UNC5D, UPF3B, USP2, USP45, VTN, WASL, XPO1, XRCC2, YARS1, ZIC3

Column: pcbi.1004765.s016.xlsx-A_Reactome_gene_lists-Unnamed_43
Genes (354): ACER1, ACOX2, ADCY5, ADH1C, AGT, AHCYL1, ANAPC4, APP, ARHGAP39, ARHGAP40, ARHGEF11, ARHGEF12, ARRB2, ARSA, ASB16, ATP2B4, BANF1, BECN1, BRPF3, C5AR1, CACNG3, CACNG8, CAMK2B, CAMK2D, CARS1, CBS, CCL17, CCL5, CCNA2, CCR4, CD300E, CD36, CD80, CD86, CDC16, CDC34, CDC37, CDKN1A, CENPM, CENPO, CEP192, CEP43, CEP63, CHMP5, CHMP6, CHRND, CHST11, CLASP1, CLDN20, CLDN6, CLDN9, CLIP1, CNKSR2, CNTRL, COL11A1, COL6A5, COL6A6, COL9A2, COPS7A, CSF2, CSF2RB, CSGALNACT1, CSK, CTNNBIP1, CTSG, CUL7, CXCL6, CYFIP1, CYP19A1, CYP2C9, CYP4F12, DGKB, DIABLO, DLL4, DLST, DOCK2, DPAGT1, DSG1, DUSP4, DUSP9, DYNC1H1, EDN3, EED, EGFR, ELOA, ELOB, ELP5, EPHA6, ERBB3, ERCC6L, EREG, FAU, FBF1, FGA, FGB, FGF1, FGF4, FGF8, FGF9, FGFR4, FXYD2, FZD6, GALNT10, GATA4, GFPT1, GK, GNAI2, GNB2, GNB3, GNG10, GNG3, GNG7, GNGT1, GPAT4, GSTO2, GTF2H2, GUCY2F, GUK1, H2AC18, H2AC20, H2BC12L, H2BC14, H2BC15, H2BC21, H2BC26, H2BC9, H3-4, H4C1, HADHB, HBG2, HDAC5, HEXA, HHIP, HLA-C, HLA-DQB1, HMG20B, HSPA2, HSPA8, HSPG2, IDS, INO80E, IRAG1, IRAK1, IRF4, IRF7, ITGA9, ITGAL, ITGB3BP, ITPR1, KAT2B, KAT5, KCNF1, KCNQ2, KCNV1, KIF2B, KL, LAMTOR4, LBP, LMNB1, LOXL1, LPCAT2, LPL, LTA4H, MAEL, MAGOH, MAP3K1, MAPK14, MAPK3, MAPK8, MAPK9, MAPKAPK2, MAPKAPK3, MAX, MCF2, ME1, MED25, MEN1, MGAT3, MMRN1, MNAT1, MRPL44, MRPL45, MRPL46, MT-CO2, MTHFD1L, MTMR3, MUC15, MYD88, MYO5B, NAGLU, NBN, NCAM1, NCSTN, NDUFA6, NEDD1, NELFE, NFKB1, NMT2, NUP188, NUP37, NUP42, NUP62, NUP93, ODF2, OR10X1, ORC2, OSTM1, PABPC1, PAK1, PAK3, PARP1, PBRM1, PDE6A, PDPK1, PER2, PEX19, PGAM2, PHC2, PIAS4, PIK3R1, PIP5K1B, PLEKHG5, PLXNB1, PMM2, POGLUT1, POLA1, POLD2, POLK, POLR1C, POLR2E, POLR2L, POLR3H, POT1, PPIE, PPIP5K2, PPP2CB, PPP5C, PRKAA1, PRKAR1A, PRKAR2A, PRKAR2B, PRKCA, PRKCD, PRKCQ, PRKCZ, PRPF19, PRSS2, PSENEN, PSMA1, PSMA5, PSMA7, PSMB2, PSMB3, PSMB5, PSMB6, PSMB7, PSMB9, PSMC2, PSMC3, PSMC4, PSMC5, PSMD1, PSMD10, PSMD11, PSMD13, PSMD14, PSMD2, PSMD3, PSMD4, PSMD5, PSMD6, PSMD7, PSMD8, PSMD9, PSME1, PSME2, PTPN6, RAB11A, RAB11FIP3, RAC1, RAE1, RAPGEF4, RARG, RFC2, RNMT, RPL18A, RPL26, RPL26L1, RPL32, RPL35, RPL36, RPL37A, RPL38, RPL4, RPL41, RPP25, RPS26, RPS27, RPS4Y1, RXRA, SDR16C5, SEC22B, SEC23A, SEC63, SHC1, SKIL, SLC16A8, SLC25A1, SLC2A13, SLC34A1, SLC5A1, SLC7A11, SMARCD3, SNAP25, SNRPD3, SNRPG, SNX5, SRSF1, SRSF4, ST6GALNAC3, STAG3, STAT5A, SUMO1, SUPT16H, TAAR9, TAF1C, TAF9, TCAP, TF, TGFB1, TGS1, TIMM8A, TLE2, TM7SF2, TNFAIP3, TRAF1, TRIO, TTF1, TTR, TUBA1C, TUBB3, UBC, USP1, USP21, USP9X, VTN, WASL, XPA, XRCC3, YARS2, YES1, YWHAZ, ZNF473, ZSCAN10

Column: pcbi.1004765.s016.xlsx-A_Reactome_gene_lists-Unnamed_44
Genes (344): ACER2, ACOX3, ADCY6, ADH4, AKAP13, ALG1, ANAPC5, ARHGAP4, ARHGAP44, ARHGEF11, ARHGEF12, ARHGEF16, ARSB, ART1, ARTN, ASB17, ATP2C1, BCAN, BMI1, BSG, C5AR2, CACNG4, CALM1, CAMK2D, CAMK2G, CARS2, CCL19, CCL7, CCNB1, CCR5, CD300LB, CD59, CD86, CDC20, CDKN1A, CDKN1B, CENPN, CENPP, CEP250, CEP43, CEP70, CHMP6, CHMP7, CHRNE, CHST12, CLASP2, CLDN22, CLDN7, COL11A2, COL6A6, COL7A1, COL9A3, COPS7B, CRB3, CREB1, CSF2RA, CSGALNACT2, CSH1, CSNK1D, CTSK, CTSL, CUL1, CUL3, CXCL8, CYFIP2, CYP1A1, CYP2D6, CYP4F2, DET1, DGKD, DNM1L, DPM1, DSG2, DSN1, DUSP5, DYNC1I1, EDNRA, EGF, EHMT1, EIF4B, ELL, ELOA, ELP6, EPHA7, ERBB4, ETFA, EVL, FGA, FGB, FGF1, FGF10, FGF5, FGF9, FGFR1, FOXO1, FXYD3, FZD8, GALNT11, GK2, GLS, GNAI3, GNB3, GNG11, GNG13, GNG4, GNG8, GNGT2, GOSR2, GSPT2, GSTP1, GTF2H3, H2AC18, H2AC20, H2BC11, H2BC15, H2BC17, H2BC21, H2BC26, H2BC5, H3-4, HAUS2, HDAC1, HDAC6, HERC2, HEXB, HLA-DQB2, HLA-E, HPRT1, HSD17B1, HSPA4, IAPP, IDUA, IFT122, IGF2R, IGLL5, INPP4A, IRAK2, IRF5, IRF8, ISY1, ITGAD, ITGAM, ITK, ITPR2, KCNG1, KCNQ3, KCNV2, KDM1A, KIF18A, KIF2C, KLB, KYAT1, LAMTOR5, LEMD2, LOXL2, LPCAT3, LSM2, LTC4S, LY86, MAML1, MAP3K7, MAPK3, MAPK7, MAPK9, MAPKAPK2, MAVS, MCF2L, MCM10, MED1, MED26, MEF2A, MGAT4A, MGLL, MIS18A, MLH1, MOV10L1, MRPL18, MRPL45, MRPL46, MRPL47, MT-CO3, MTHFR, MTOR, MUC16, MYC, NCAN, NCBP1, NDUFA7, NEK2, NEURL1, NFKB1, NFKB2, NOS1, NUDT21, NUP107, NUP205, NUP43, NUP85, NUP98, OFD1, OR10Z1, ORC3, PAIP1, PAK2, PARP2, PDCD1, PDE6B, PDGFA, PDZD11, PEX3, PGK1, PHC3, PIK3R2, PIP5K1C, PKN1, PLXNB3, POLA2, POLD3, POLR1D, POLR2A, POLR2F, POLR3K, PPARA, PPIE, PPP2R1A, PPP4C, PPP5C, PRDM9, PRIM1, PRKAA2, PRKACA, PRKAR1B, PRKAR2B, PRKCA, PRKCB, PRKCD, PRKCE, PRKCQ, PRPF19, PRSS3, PSEN2, PSMA2, PSMA6, PSMA8, PSMB3, PSMB4, PSMB6, PSMB7, PSMB8, PSMC1, PSMC3, PSMC4, PSMC5, PSMC6, PSMD10, PSMD11, PSMD12, PSMD14, PSMD2, PSMD3, PSMD4, PSMD5, PSMD6, PSMD7, PSMD8, PSMD9, PSME1, PSME2, PSME3, PTEN, PTPN11, RAB11FIP2, RAB3IP, RAB6A, RAC1, RAD50, RAF1, RALA, RANBP2, RBX1, RFC3, RFT1, RGS17, RORA, RPL19, RPL26L1, RPL27, RPL34, RPL35A, RPL36A, RPL38, RPL39, RPL41, RPL5, RPP30, RPS27, RPS27A, RPS5, SEC22C, SEC23IP, SEC24A, SERP1, SH3KBP1, SIRT3, SLC2A2, SLC34A2, SLC5A2, SLC7A2, SMAD2, SMARCE1, SNRPE, SNX9, SRPRA, SRSF1, SRSF11, SRSF5, SSRP1, ST6GALNAC4, STAT5B, STX1A, SUCLA2, SUN1, SUPT4H1, TAF1D, TAF9B, TDP1, TECR, TFRC, TIMM8B, TLE3, TLN1, TP53BP1, TPR, TRAF2, TRAF6, TUBA3C, TUBB4A, UBA52, UBE2N, USP10, USP4, VAV1, WWTR1, XPC

Column: pcbi.1004765.s016.xlsx-A_Reactome_gene_lists-Unnamed_45
Genes (330): ACER3, ACSBG1, ADCY7, ADM, AGT, AKAP9, ALG10, ANAPC7, ARHGAP5, ARHGEF1, ARHGEF12, ARHGEF16, ARHGEF17, ARSD, ASB18, ATF1, ATP2C2, BCR, BRAF, C1QBP, CACNG8, CALCA, CAMK2A, CAMK2G, CASC3, CCL2, CCNB2, CCR1, CCR6, CD80, CDC23, CDKN1A, CDKN1B, CENPO, CENPQ, CEP290, CEP72, CHMP2A, CHMP7, CHRNG, CHST13, CHUK, CLDN23, CLDN8, CLINT1, CLIP1, CNKSR1, COL12A1, COL7A1, COL8A1, COPS8, CREB1, CSF2, CSF2RB, CSK, CSNK1E, CSPG4, CTNNA1, CTSL, CTSS, CUL3, CXCL9, CYP1A2, CYP2E1, CYP4F22, DAB2IP, DGKE, DPM2, DSG1, DSG3, DTX3L, DUSP6, DYNC1I2, EDNRB, EGFR, EHMT2, EIF4E, ELMO1, ENY2, EPHA8, ERCC6L, EREG, ETFB, FGB, FGF1, FGF10, FGF16, FGF6, FGFR1, FGFR2, FMNL1, FOXO3, FXYD4, GALNT12, GK3, GLS2, GNAS, GNB4, GNG12, GNG5, GNGT1, GPR119, GSK3A, GSK3B, GSTT1, GTF2H4, H2AC20, H2BC1, H2BC12, H2BC17, H2BC21, H2BC9, H3-4, H3C1, H3C15, HAUS2, HDAC2, HDAC7, HIKESHI, HLA-DRA, HLA-F, HSD17B6, HSP90AA1, HSPA4L, HUS1, IFT140, IMPDH1, INPP4B, INS, IRAK3, IRF6, IRF9, ITGAE, ITGAV, ITPR1, ITPR3, ITSN1, KCNG2, KDSR, KIF2A, KNTC1, KYAT3, LCK, LEMD3, LIG1, LOXL3, LPCAT4, LY96, M6PR, MAGOH, MAML2, MAP3K8, MAPK7, MAPK8, MAPKAPK2, MAPKAPK3, MBD3, MCM2, MED10, MED27, MEF2C, MGAT4B, MIS18BP1, MLH3, MLST8, MRPL46, MRPL47, MRPL48, MT-CYB, MTR, MTTP, MUC17, MYBL1, MYD88, NCAN, NCBP2, NDST1, NDUFA8, NEURL1B, NFKB2, NFKBIA, NINL, NOS2, NUP107, NUP133, NUP210, NUP50, NUP58, NUP88, OR11A1, ORC4, PABPC1, PABPN1, PAFAH1B1, PAK3, PAN2, PCNA, PDCD1LG2, PDE6G, PDGFB, PGM1, PIAS1, PIK3C3, PIK3R3, PITPNB, PKN2, PLXNC1, POLD4, POLE, POLR1E, POLR2A, POLR2B, POLR2G, POM121, PPARGC1A, PPP2R1B, PPP4R2, PRIM2, PRKAB1, PRKACB, PRKAR2A, PRKCA, PRKCD, PRKCG, PRKDC, PRPF19, PSENEN, PSMA3, PSMA7, PSMB1, PSMB4, PSMB5, PSMB7, PSMB8, PSMB9, PSMC2, PSMC3IP, PSMC4, PSMC5, PSMC6, PSMD1, PSMD11, PSMD12, PSMD13, PSMD2, PSMD3, PSMD4, PSMD5, PSMD6, PSMD7, PSMD8, PSMD9, PSME1, PSME2, PSME3, PSME4, PTK2, PTPN6, PTPRS, PYGO1, RAB8A, RAD50, RAE1, RALGAPA2, RBPJ, RBX1, RFC4, RGS19, RNASEL, RNF168, RORB, RPL21, RPL27, RPL27A, RPL35, RPL36, RPL37, RPL39, RPL3L, RPL5, RPL6, RPP38, RPS27A, RPS28, RPS6, SEC23A, SEC24A, SEC24B, SEH1L, SHC1, SHTN1, SLC17A5, SLC2A3, SLC34A3, SLC5A3, SLC7A3, SMAD3, SMARCD3, SNRPF, SORT1, SRC, SRPRB, SRSF2, SRSF6, ST6GALNAC5, STXBP1, SUCLG1, SUN2, SUPT16H, SUPT5H, SYNJ1, TBP, TDP2, TECRL, TIMM9, TLE4, TLR1, TMOD1, TRIM24, TUBA4A, TUBB4B, TXN, UBA52, UBB, UBE2N, UBE2V1, USP43, VAV2, WDR5, XIAP

Column: pcbi.1004765.s016.xlsx-A_Reactome_gene_lists-Unnamed_46
Genes (329): ACHE, ACSBG2, ADCY8, ADM2, AKT1, ALAS1, ALG10B, ANGPT1, ARHGAP6, ARHGEF11, ARHGEF17, ARHGEF18, ARHGEF28, ARSL, ASB2, ATF2, ATP4A, BGN, BRAP, CA9, CABLES1, CALCB, CALM1, CAMK2B, CAMK4, CBX3, CCL20, CCND1, CCR10, CCR7, CD86, CDC25A, CDKN1B, CDO1, CENPP, CENPT, CEP41, CEP76, CHMP2B, CHST14, CHUK, CLDN3, CLDN9, CLTA, CNKSR1, CNKSR2, COL13A1, COL8A1, COL8A2, CREB1, CSF2, CSF2RA, CSK, CSN2, CSPG5, CTNNB1, CTSS, CTSV, CUL1, CUL4A, CXCR1, CXXC4, CYP1B1, CYP2F1, CYP4F3, DGKG, DLG4, DPM3, DSG2, DSN1, DSP, DUSP7, DYNC1LI2, DZIP3, EIF4EBP1, EP300, EP400, EPHB1, ERBB2, ERCC2, ESPL1, ETFDH, F2, FGA, FGF1, FGF10, FGF16, FGF17, FGF7, FGFR2, FGFR3, FMNL2, FOXO4, FXYD6, GALNT13, GNAT3, GNB5, GNG13, GNG7, GNGT2, GPAM, GPI, GRP, GSTT2, GTF2H5, H2AB1, H2BC11, H2BC13, H2BC21, H2BC26, H2BC3, H3C1, H3C15, H4C1, HDAC8, HDGF, HLA-DRB1, HLA-G, HMGA1, HSP90AA1, HSPA5, HSPG2, HUS1, IFT172, IKBKB, IMPDH2, INPP5D, IRAK4, IRF7, ISG15, ITGAL, ITGAX, ITM2B, ITPR2, KALRN, KAT5, KCNG3, KIF2B, KIF4A, LIG3, LMNA, LOXL4, LPGAT1, MAD1L1, MAML3, MAP2K1, MAPK1, MAPK8, MAPK9, MAPKAPK3, MAPRE1, MCM3, MED11, MED29, MEF2A, METTL14, MGAT4C, MND1, MRPL47, MRPL48, MRPL49, MT-ND1, MTA1, MTOR, MTRR, MUC19, MYD88, NAPA, NCSTN, NDST2, NDUFA9, NEDD4L, NEU1, NFKB1, NFKBIA, NOS3, NOTCH1, NPC1L1, NPM1, NRAS, NRG1, NUMA1, NUP107, NUP133, NUP153, NUP214, NUP42, NUP54, NUP93, OR11G2, ORC5, PAN3, PAPOLA, PCM1, PDPK1, PECAM1, PGM2, PIAS1, PIAS2, PIK3R4, PIK3R5, PKN3, PLA2G4A, PLCB1, PLXND1, POLE, POLE2, POLR2B, POLR2C, POLR2E, POLR2H, PPP1CA, PPP2R5D, PRKAB2, PRKACG, PRKAR2B, PRKCD, PRKCE, PRKCG, PSMA4, PSMA8, PSMB10, PSMB5, PSMB6, PSMB8, PSMB9, PSMC1, PSMC3, PSMC5, PSMC6, PSMD1, PSMD10, PSMD12, PSMD13, PSMD14, PSMD3, PSMD4, PSMD5, PSMD6, PSMD7, PSMD8, PSMD9, PSME1, PSME2, PSME3, PSME4, PSMF1, PTEN, PYGO2, RAC1, RAD1, RAD50, RAE1, RALGAPB, RANBP2, RBX1, RELA, RFC1, RFC5, RFNG, RGS20, RHO, RNF168, RNF8, ROCK1, RORC, RPL10, RPL22, RPL27A, RPL28, RPL35A, RPL36A, RPL37A, RPL3L, RPL4, RPL6, RPL7, RPP40, RPS28, RPS29, RPS7, RYR1, SDC1, SEC23IP, SEC24B, SEC24C, SERPINE1, SLC2A4, SLC35A1, SLC36A1, SLC5A4, SLC7A5, SMAD4, SNRPG, SNU13, SOS1, SRPRA, SRSF3, SRSF6, SRSF7, SSBP1, SSR1, ST6GALNAC6, SUCLG2, SUPT4H1, SYCE1, SYN1, TAF1, TBC1D8B, TCEA1, THEM4, TIAM1, TLR2, TMOD2, TOMM20, TP53BP1, TPR, TTF1, TUBB1, TUBB6, TXNIP, UBA52, UBB, UBC, UBE2V2, VAV3, VCP, WDR77, ZMYM2

Column: pcbi.1004765.s016.xlsx-A_Reactome_gene_lists-Unnamed_47
Genes (321): ACLY, ACSF2, ADCY9, ADORA1, AKT2, ALG11, ANGPTL4, AP1B1, ARHGAP8, ARHGEF12, ARHGEF18, ARHGEF2, ARHGEF7, ARSF, ASB3, ATG12, ATP4B, BTC, CABIN1, CABLES2, CALCR, CAMK2A, CAMK2D, CASP9, CCAR1, CCL21, CCND2, CCR2, CCR8, CDC25B, CDKN1A, CENPQ, CENPU, CEP57, CEP78, CGA, CHMP3, CHST15, CHUK, CLDN4, CLTB, CNKSR1, CNKSR2, COL14A1, COL17A1, COL8A2, COL9A1, COP1, CPSF4, CSF2, CSF2RA, CSF2RB, CTNND1, CTSV, CUL1, CUL3, CUL4B, CXCR2, CYP21A2, CYP2J2, CYP4F8, DAAM1, DCN, DCTN1, DGKH, DLG1, DOCK1, DSG3, DUSP1, DUSP8, DYNC2H1, DYNLL1, EDEM1, EIF4G1, EMD, EP400, EPHB2, ERBB2, ERBB3, ERCC3, ERF, F2R, FBXO17, FGB, FGF10, FGF16, FGF17, FGF18, FGF8, FGFR3, FGFR4, FH, FMNL3, FRS2, FXYD7, GALNT14, GNAZ, GNG10, GNG2, GNG8, GPAT2, GPX2, GSTT2B, GTF3A, GZMH, H2AC18, H2AX, H2BC12, H2BC14, H2BC26, H3-4, H3C15, H4C1, HDAC8, HDAC9, HERPUD1, HLA-DRB3, HMGA2, HSPA6, IFT52, IKBKG, INPP5E, INS, IQCB1, IRF3, IRF8, ISG20, ITGAM, ITGB1, ITPA, ITPR3, KAT5, KCNG4, KCNJ10, KIF2C, KIF4B, LDLR, LMNB1, LPIN1, LTF, MAD2L1, MAMLD1, MAP2K3, MAPK10, MAPK9, MAPKAPK2, MBD2, MCF2, MCM4, MCRS1, MDC1, MED12, MED30, MEF2A, MEF2C, METTL3, MGAT5, MMP13, MMUT, MRE11, MRPL48, MRPL49, MRPL50, MT-ND2, MTA2, MUC2, NDE1, NDST3, NDUFAB1, NECAP1, NELFA, NET1, NEU2, NFKB1, NFKB2, NFKBIB, NRG2, NUDT21, NUP133, NUP153, NUP155, NUP35, NUP62, NUP98, ODF2, OIP5, OPRM1, OR11H1, ORAI1, ORC6, OSGEP, P4HB, PAK1, PARN, PCF11, PCNT, PDE3B, PF4, PHKA1, PIAS3, PIAS4, PIK3CA, PIK3R6, PLCB2, POLE2, POLR1F, POLR2C, POLR2D, POLR2F, POLR2I, PPP1CB, PPP2CA, PRKAA1, PRKAG1, PRKAR1A, PRKCA, PRKCE, PRKCG, PSEN2, PSMA5, PSMB1, PSMB11, PSMB6, PSMB7, PSMB9, PSMC1, PSMC2, PSMC4, PSMC6, PSMD1, PSMD10, PSMD11, PSMD13, PSMD14, PSMD2, PSMD4, PSMD5, PSMD6, PSMD7, PSMD8, PSMD9, PSME1, PSME2, PSME3, PSME4, PSMF1, PTGDS, PTPRC, RAC2, RAD17, RAD51, RANBP2, RASGRF2, RBBP5, RFC1, RFC2, RGS4, RHNO1, RHOQ, RIPK1, RIPK2, RNF8, RP2, RPL10A, RPL23, RPL28, RPL29, RPL36, RPL37, RPL38, RPL4, RPL41, RPL7, RPL7A, RPS27A, RPS29, RPS3, RPS8, RXRA, RYR2, SACM1L, SATB1, SDC2, SEC24A, SEC24C, SEC24D, SEH1L, SEL1L, SLC2A5, SLC36A2, SLC5A9, SLC7A6, SMAD7, SNUPN, SPARC, SRD5A3, SRMS, SRPRB, SRSF4, SRSF7, SRSF9, ST8SIA1, SULT1A3, SUPT5H, SYCE2, SYN2, TAF10, TBL1X, TFRC, THEM5, TMOD3, TOMM22, TUBB2A, UBA52, UBB, UBC, UBE2N, UIMC1, USP11, VAV2, ZBTB32
